Source: Rummagene, which extracts columns of genes from supplementary tables. Genes are given as human symbols even where the study used another organism, and not in the table's order.

Genes (8): CSF1, IL6, OSCAR, SPP1, TNFRSF11A, TNFRSF11B, TNFSF11, TRAP
Column: 41598_2021_Article_2139.nxml--Target_gene
Caption: extraction was used for the 3D culture where gels were disrupted and TRIzol (No. **1**)  Forward and reverse primer sequences for RT-qPCRALPCathepsin-KCSF-1IL-6M-CSFNFATc1OSCAROsterixOPNOPGPiezo 1RANKRANKLTNF-αTRAP

Paper: PMC8611084
